Paper: PMC13712497
Source: Rummagene, which extracts columns of genes from supplementary tables. Genes are given as human symbols even where the study used another organism, and not in the table's order.

Column: v1.xml-Table_I-Genes
Genes (5): IL6, NLRP3, IL10, COL2A1, MMP13
